Source: Rummagene, which extracts columns of genes from supplementary tables. Genes are given as human symbols even where the study used another organism, and not in the table's order.

Genes (6): AIM2, CD4, CD8A, CXCR4, FOXP3, NKG7
Column: 41598_2025_85531_MOESM2_ESM.xlsx-B_cell_and_T_cell_clusters-Marker_genes

Paper: PMC11739685
